Source: Rummagene, which extracts columns of genes from supplementary tables. Genes are given as human symbols even where the study used another organism, and not in the table's order.

Genes (6): IL2, IL26, IL34, IL6, IL7, IL9
Column: fmed-11-1429926.nxml-Table_2-Cytokine_studied

Genes (7): IL10, IL17A, IL18, IL2, IL26, IL37, IL6
Column: Table_3.docx-0-Cytokine_studied

Paper: PMC11325457
